Source: Rummagene, which extracts columns of genes from supplementary tables. Genes are given as human symbols even where the study used another organism, and not in the table's order.

Genes (101): GRK4 KCNH2 CYP3A5 VKORC1 HSD11B2 RYR1 ABCA1 CYP2D6 DRD1 UGT1A4 MAOA CYP2R1 SLC6A3 FKBP5 ADRB1 ABCB11 ABCB1 PTGS2 NR1I2 UGT1A1 ABCG1 GRK5 CYP3A4 EGFR SLCO1A2 SLC6A4 P2RY12 NPR1 GGCX CYP2C19 COMT TCL1A CES2 TYMS SULT1A1 NQO1 ALOX5 CES1 PTGS1 PTGIS SLC22A6 SCN5A KCNJ11 NPPB LDLR CYP2C9 CRHR1 ABCC2 NR3C2 NR3C1 HMGCR VDR DRD2 CYP2J2 SLC47A1 SLCO1B3 GSTT1 SLCO2B1 DBH F5 ADRB2 CACNA1C P2RY1 CYP2A6 GLCCI1 BCL2L11 HLA-DQB3 SLCO1B1 SLC15A2 APOA1 CYP2B6 HLA-B HTR2A MTHFR SLC22A3 G6PD CYP1A2 TPMT CACNA1S HTR1A NAT2 CYP4F2 GSTP1 SLC47A2 ESR1 PEAR1 AHR CYP2C8 SLC22A1 TBXAS1 BDNF CACNB2 ABCG2 POR ACE SLC19A1 DPYD NTRK2 RYR2 ZNF423 SLC22A2
Column: v1.xml-Table_A1-Pharmacogene

Paper: PMC7434089
